Paper: PMC9376070 (part 1 of 4)
Source: Rummagene, which extracts columns of genes from supplementary tables. Genes are given as human symbols even where the study used another organism, and not in the table's order.

Column: 41419_2022_5157_MOESM20_ESM.xlsx-eCLIP_verified_genes-Table_S6_The_list_of_HNRNPC-interacting_genes_with_identified_ENCODE_eCLIP_data
Caption: cancer cells (Fig. 4A), which identified that HNRNPC-KD resulted in dysregulation of 1180 genes (**6**)  Supplementary Table 6
Genes (18): MAPK6, MTSS1, RBMS1, TRAM2, AMD1, VHL, RALGPS2, ELL2, LIN28B, ZNF217, B4GALT5, ANKHD1-EIF4EBP3, MDM2, BCL2L2-PABPN1, MYSM1, ABCA5, ZEB1, KLF9

Column: 41419_2022_5157_MOESM20_ESM.xlsx-eCLIP_verified_genes-Unnamed_1
Caption: cancer cells (Fig. 4A), which identified that HNRNPC-KD resulted in dysregulation of 1180 genes (**6**)  Supplementary Table 6
Genes (19): ZNF217, MAPK6, MDM2, BCL2L2-PABPN1, SOD2, AMD1, TRAM2, MTSS1, KLF9, ABCA5, RBMS1, B4GALT5, ANKHD1-EIF4EBP3, VHL, RALGPS2, ELL2, ZEB1, LIN28B, MYSM1

Column: 41419_2022_5157_MOESM19_ESM.xlsx-Sheet1-Table_S5_The_set_of_enriched_protein_coding_genes_identified_by_HNRNPC_RIP-seq_data
Caption: 4A, which identified that HNRNPC-KD resulted in dysregulation of 1180 genes (609 up- and **5**)  Supplementary Table 5
Genes (2182): ARL4C, LYRM9, UBE2W, AGAP5, MFSD2B, ZDHHC3, CRMP1, ZNF764, PSTPIP2, NLK, NPIPB9, H6PD, PDE6B, STARD7, UBAC2, UBE2D3, BIRC5, POFUT4, RPS10-NUDT3, RSRP1, TRIM59, PLEKHH1, DUSP5, TMEM97, DNAJB7, CGNL1, MCUR1, IKZF5, SUV39H2, TLNRD1, NR4A1, TTLL10, MAN1C1, FAM107B, BRI3BP, ZNF891, RBM44, RHOB, ERI2, RBM20, PAFAH1B2, UFM1, NRIP3, SP3, UPK3BL1, LYRM4, PLEKHD1, CYSLTR1, CDS2, MAP3K15, PCMTD1, BCL10, BMP7, KCTD18, FAM219B, SLC6A11, NF2, NRARP, AKAP7, ATCAY, DOK4, COX6B2, POPDC3, TLCD4, ACSM3, UBTD2, LSM4, SAYSD1, SLC30A4, RABL2B, C2orf76, CIRBP, ST8SIA4, ZNF493, GNPNAT1, C5AR1, FAM43A, ZNF717, MCF2L2, RC3H1, STK35, CTDSP2, SLC68A1, MIPOL1, VWCE, HMGN4, ZBED4, ZNRF1, SBK1, MITF, C11orf71, NAALADL2, GSTM2, PKD2L2, ZBTB44, MTA1, ZNF83, ZDHHC21, AGO2, TTN, PAPOLA, RAP2A, PAQR5, RCOR3, VAMP1, RDH5, SENP7, SLC66A3, ARL10, NEMP2, RNF139, SYNPO2, TMEM107, PRKG2, RFTN2, KANSL1L, CASD1, BCL2L2-PABPN1, RNFT1, AP3S1, CNOT9, TOB2, ZFP42, BEST1, PDE7A, GPR85, SLC13A5, FAAP20, ZNF121, BCLAF3, MAP4K1, TMOD2, SPRING1, KIF18B, SERTAD4, LHX4, TRIM66, SPDYE3, DUSP18, TIE1, SAMD13, PRRG1, TNFSF14, LRRC37A, SLC20A2, AVL9, RBMS2, SLC23A3, LURAP1, ZNF714, ZNF736, ZSCAN12, SFR1, FKBP1C, MPV17L, FBXW2, CTSK, ATG16L2, GPBP1L1, CDC37L1, CAMKK2, STRADB, GPR135, ZNF284, SRD5A1, UQCC5, CAGE1, TET3, ARPC1A, STRIP2, TRMT9B, SOCS3, ZNF816, RAB3D, PPIL6, RC3H2, KCTD3, ITPRIPL2, ZNF254, RGS9BP, TP53INP1, EYS, CPEB4, TMEM192, PCNP, COA5, MRPS27, ELK1, PPP1R14B, SEPTIN14, ADA2, BIK, RBM15, TWIST1, ZFP82, LRRTM2, C5orf24, FBXL5, KRABD2, VPS36, CAMK1D, BLOC1S2, ZNG1C, PPEF2, PLEKHA1, BICRAL, CCNL2, WDR27, MANSC1, RRAS2, KAZN, PEAK3, SLC25A45, LHFPL5, SENP2, ABCC9, C4BPB, ERVW-1, KLF3, BMI1, IKZF2, TSPAN13, DUSP28, HOPX, CSAD, FRRS1L, PACRGL, ITGAX, HSD17B13, PANK1, CCNB1IP1, ZNF431, NIPAL2, PHF21B, NEIL1, EREG, CCDC6, SPRED1, CBX5, TMEM230, IPMK, MACROD2, SLC71A1, EPB41L4B, SHLD3, DRAM1, MTF1, GSDMB, MPP4, FAM120AOS, TMEM212, B3GNT6, COL28A1, BST1, DCUN1D4, TBC1D22B, PEX2, CCDC180, DZIP1, RAB19, TANGO2, SLFNL1, NUDT19, CREBZF, AASS, TMED4, SLCO1A2, DLG4, CMTR2, DCAF12, SOCS2, LSM1, TLR3, AIPL1, SLC44A3, ANKS3, SENP5, DRAXIN, SIRAL2, PTBP3, PER2, TRPM3, SULT1B1, SPDYA, GNA13, HMCN2, GET1, FNTA, NANOS1, PLCXD1, CSNK1G3, TXK, RAB40B, DTD2, SOCS5, SLC35G1, FOXL2, UBE2J1, CHRAC1, FSD2, CCDC17, HMGN1, KCTD13, ABHD17C, ZFP91, ADCY2, MAPK10, TWSG1, SCAI, SLC9A4, PAPLN, DVL2, AIRIM, PPP1CC, KRAS, WDR76, B4GALT6, MFN1, C18orf32, PAQR3, UBE2C, CLIP4, RAB11FIP2, ATP8B3, TLR7, BIVM, HBA2, GSK3B, ZBTB46, WBP2NL, MMD, WASF3, BEND3, GTF3A, TRIM69, NEK7, UROS, ENKUR, PPTC7, VMA21, APH1A, MAZ, AP1AR, SETD3, MAP3K13, TRAF5, MAK, CFAP54, TLCD5, MAT2B, ALG9, ANKRD31, PKIB, GIPR, YES1, RSPH10B, FAT3, SMIM19, CNPY4, CMTM4, DNAJC25-GNG10, FLCN, ZNF70, ZXDB, CDK19, CAMK2N1, ZNF85, WSB2, ST3GAL5, APOBEC3D, ANKS4B, PTEN, CNN2, NUDT3, EGLN1, ANKRD13C, ACVR1C, FAM221A, UGDH, CCDC88B, COX7A2L, NXT2, ZNF793, SPCS3, MS4A10, PPP2R2C, HOXD13, USP3, LYSMD1, CLMB, DMC1, ZNF165, R3HDM2, AKR7A3, TMEM267, NR6A1, ZNF726, C4orf46, PIK3IP1, KLHL2, MTRFR, SH2B3, CUZD1, SLC35E2B, MAPK6, IL40, SEPHS1, TTC39B, CYBRD1, MTMR4, MAGI2, XPOT, DERL2, RHEB, SLC16A10, ZNF273, PDE3B, SVIP, NXN, FAM217B, CDKN1C, FAM76B, RELL1, UNC79, RAB21, PCDHA9, NUDT15, TMEM41A, VPS26A, NKAPD1, GOLM2, ANKRD37, RNF152, HOXA13, UBE3C, TPPP, FAM78A, TWIST2, SH3BP2, MSANTD2, LIPT2, POU5F1, CCDC71L, TPST2, RGMB, STARD3NL, ST3GAL6, AIDA, HACD2, CIPC, TFDP1, ZNF699, LYSET, RPS17, UNC80, ZNF792, NDE1, CENPA, CRLF3, FOXN3, EVI5, B4GALT5, MLX, RAPGEFL1, TSSK6, PAIP2B, GCNT4, TTLL3, COL15A1, CDC42SE2, PAN3, ARHGAP28, PTBP2, SCIMP, IFNGR2, HIPK1, VPS26C, ELAVL2, DACT1, GID8, MARCKSL1, NEURL2, LMBR1, PIGF, ZBTB26, SLC35F6, SCHIP1, CYB5A, DEDD, POTEC, CNBD2, PRND, RAB12, HOXB3, KLF16, FOXN2, SPIN3, ETFBKMT, LBH, ZNF561, FGD2, ARRDC3, PLEKHA3, NMNAT2, ZEB1, FZD4, CCSER2, GPR61, YBX3, RNF2, FAM47E, SLX1B, ACOXL, NUAK2, ZBTB14, TCEANC, PLA2G4C, ADAT2, SLC27A5, ZNF619, MYH7B, IDS, HOXB13, CXCL16, TRA2B, SENP1, PPM1K, CABLES2, PABPC1L, REC8, MGRN1, C9orf43, CYB5R4, ORAI3, ZNF250, CABYR, MOB1A, KLHL31, SPON2, PTP4A2, OR7D2, NIBAN3, SOCS4, DUSP19, CD38, TRMT2B, FBXW11, PRKCI, ZNF664, SSH1, UBE2E2, CLDND1, PARD6G, MGAT4A, FBXO25, ZKSCAN3, FAM20B, MAP3K7CL, EXD1, CARD8, TRIM52, CCDC159, CLDN11, PRUNE1, SELENON, USP12, FCHSD2, SLC25A43, SPG21, WBP1L, R3HDM4, PDE6A, PRKACA, ARPP19, IER3IP1, RAB2B, HBA1, TMEM134, GLTP, MTSS1, GVQW3, ZNF7, STARD9, GMEB1, NSD2, GSTM3, DOCK8, TCTN2, TCP11L1, KLF9, PKIG, RASGRP4, MPZL1, CFL2, MYCL, DAPK2, ADIPOR2, KCNK6, IYD, SAMTOR, ZNF813, SRRM4, CTDSPL, EPB41, PTGES3L, CEBPG, ZNF785, TTC39C, NREP, CDKN2A, ZBTB39, ZNF770, DDA1, SMIM24, CNIH4, CGRRF1, ALKBH5, PRSS12, MLXIPL, RABL2A, ENTR1, MOSMO, VEGFA, LRRC39, SNAPC5, TOGARAM2, PPP1R15B, ZEB2, MRPL42, STIMATE-MUSTN1, ZNF419, KCMF1, COL6A3, LIN54, SLC26A4, CA13, IMP4, ELK3, SOCS1, SLC52A1, CLK1, WNT9B, ELK4, HAVCR2, KIAA1614, KLB, GRK4, RASSF3, NLRP12, SBK3, SESN3, ERO1B, PPM1H, RBM39, VASP, HOGA1, RBMS1, SLC26A8, CHIC2, PCGF5, ZNF280C, ZNF527, GDPGP1, MAPKAPK2, BTBD19, FAM53C, BNIPL, CFHR1, MRNIP, PYGM, DGCR8, RASA2, DLL3, C21orf58, NEK10, CPT1C, UBE2Q2, RORA, NWD1, SLC9A7, RCSD1, RCHY1, SERF1B, KLLN, DRC8, LRIG2, USP31, POLR2M, KLRD1, ZDHHC18, LAIR1, PAG1, KCNS3, AOAH, LEKR1, ZFAND1, UBXN2B, MCMDC2, PLEKHJ1, KCNV1, TMEM45A, HSBP1L1, RASL10A, MYSM1, SAG, INSIG1, ZNF660, DCUN1D3, ZNF333, OGFRL1, ATAD3B, AGO1, FARP1, MXRA7, KCNMB1, C2orf68, PRRG4, SUZ12, SEMA6B, ZNF772, ADGRG2, DCDC1, UBL3, ZBTB34, UTS2, WFDC8, DUSP3, SLC2A4RG, RAB27B, PPBP, LTO1, TIRAP, CFLAR, UBE2K, CEP44, IFT20, BCL2, TLL2, GABRP, OTUD3, ARL6IP6, DNAJC24, MTPAP, VSIG10, VGLL4, CENATAC, ZFP36L2, TMEM236, AQP6, ADIPOR1, DRC3, SHISA2, XKR4, PLA2G4B, TGFBR1, HAP1, CNOT7, NUDCD2, CCDC106, ZNF546, DUOX1, CLIC4, LSAMP, PRELID2, C8orf34, SMAD2, PANK3, LAT, PABPN1, SVBP, SFXN1, ABHD17B, UHRF2, ZNF878, LY75, DCAF17, TAS2R30, HEY1, JOSD1, IL15, MEIS1, ANKRD40, TAF8, RNF207, DIXDC1, CEACAM8, PIK3C2B, ZNF611, BHMT2, IFNLR1, BROX, ZNF529, CD3G, ZNF460, GPR75, ZNF675, CATSPER2, SMAD7, MARVELD2, EFCAB14, SIAH2, DNAAF1, NETO2, ZNF43, KCNMB4, CPSF4, GPR176, PRKN, TRPV1, ZNF829, CCNY, APOLD1, MAPK8, METTL4, IGF1, SPATA25, DFFB, ZSCAN22, IL17RD, TMEM128, GEMIN6, ZNF383, KCNJ5, CCDC30, MPP7, RAB5B, VMP1, HOXA3, CDKL3, FOXQ1, VANGL2, LHFPL2, ZNF652, LIMK1, GPR180, MDM4, ACBD7, LRRC75A, TIA1, TNFSF9, FDXACB1, INIP, SINHCAF, TNFRSF13C, PXDC1, BARX2, ZNF852, AGO4, CCDC144A, KHDC4, CACUL1, SH3BGRL2, WFDC1, ATF7-NPFF, TM6SF1, NAB1, NUDT4, TIPE1, ZNF345, LRRC51, TBXA2R, TENT5C, FERMT3, PSMG4, MAP2K3, PIWIL2, DDAH1, GPATCH2L, ORC6, NABP1, RASD1, TRAPPC2, CBFB, RNF144B, KCNA7, ANKRD29, TMEM91, TSLIG1, PROSER3, ARHGEF6, NPIPA7, RHOQ, ACTR3B, PIAS2, SOX4, PFN4, SYT17, SNN, VSIG1, ADTRP, ADAMTS4, EOGT, C2orf69, FSIP2, GABRA2, C5AR2, C12orf75, DOCK3, SETD4, NTAN1, NRXN1, PTP4A1, ZNF678, PLEKHA2, SHE, CHMP3, DPPA4, AP1S2, ZNF562, AXL, JHY, FAABTP, ZNF789, CCNG2, PURB, MAST1, XTBD1, TIMM23B, UBE2D1, SLC14A2, ZBTB25, GNPTAB, SMS, EDEM1, MOBP, BMPR1A, CEP112, TTL, OPN3, SLC25A18, SESN1, IAH1, CHRFAM7A, LYPLA1, ARPC4, RBM34, OTUD1, TMEM9B, RNF38, PCDH11X, SLC36A3, SLC48A1, PIK3R3, CHRNA10, GRK3, TMEM64, SPSB1, NCK2, IDO2, HOXA2, TRAPPC10, TMEM38A, FAM241A, CPEB3, TNFRSF10B, ZNF681, ZNF587, TCF3, CLDN16, SLC2A13, LAMB4, ZNG1B, EDA2R, ATP8B2, EGFL8, SLC5A5, KCNH5, MAB21L3, MED21, L3MBTL1, RHNO1, TRA2A, SLC7A14, EID2B, RAP2C, AZIN2, MIER1, PCMTD2, IGFBP2, TCP11L2, LPCAT4, SRF, RNF145, DCP2, NFKBID, C16orf54, GMFB, EXOG, RSPRY1, MOG, RBM38, ATXN7, ZNF217, MTCP1, DUSP7, RIMOC1, ESYT3, CAMK4, ZNF550, C17orf58, CRYGS, RWDD4, FZD3, ADO, EEIG1, FBXW10, ACSBG1, DNAJC28, SLC12A8, PDE4C, PRR3, FGFR1OP2, GATAD2A, PNISR, ARHGEF33, TMEM216, JMJD7-PLA2G4B, SUN3, HRK, ZNF655, PLA2R1, TAS2R31, MYB, TOMM22, TRIB2, MBOAT1, JAK3, HUS1, KCNE4, UBE2E3, SLC9D1, ACACB, TSPAN15, BBIP1, DNAL1, ZNF783, IL11, TNNI1, LSM14A, KLHL30, SLC10A1, ACVR2B, RNPC3, SERPINB9, STEAP2, SIX4, PHC1, COQ7, AGAP9, DTNA, EFCAB12, SLC30A6, PEDS1, NACC1, DCBLD2, ATP6V0A2, ZNF391, CDON, PKNOX2, PPARA, ANKRD36, MTX3, EPHX4, TNFSF15, AVIL, DNAJC14, CDK14, LAMTOR1, SREK1, ZKSCAN7, RPL36A, VGLL3, RNF141, TMEM41B, ZNF468, HOXA10, DNAJC16, POTEI, QTRT2, CTF1, COTL1, LY6G5B, GPLD1, CNTD1, PHLDA1, PGAM5, ZNF518B, RFLNB, HTR1D, HCAR1, TDRD12, ZNF703, C15orf61, ARK2C, MEAF6, SGSM1, GPRIN3, HYCC2, LARGE1, ABHD13, STX3, LDLRAD3, KLF8, CARHSP1, PAQR7, YPEL5, SPIN1, PIK3CD, IZUMO2, IFT54, AMFR, CMPK1, SLC25A33, SCN11A, SPTB, KCNJ11, TGIF1, PYGO1, CCNJ, SLC25A32, SAMD8, GRAMD2A, LPGAT1, CLHC1, PLA2G4E, SKA2, FBXO48, TPH1, SPC24, MCC, TBCEL, BOD1, ANKRD10, ICA1L, CTNNBIP1, SLC35A2, CAPZA2, PABPC4L, GSDMC, CRX, HDAC4, FAM81A, HECA, AKT3, TMEM167B, HP, RERG, DMRTA1, CNOT11, MSH5, CDK5R1, CENPV, MDM2, GMCL1, RNF166, MLANA, NR1D2, PPP1R3F, LRRC28, FAM135A, PRKX, LATS2, NPIPB4, MFHAS1, RAB30, SLC22A15, PDE4A, ZNF713, ANGEL2, CFAP97, PCGF3, ZSCAN23, STK38L, ZNRF3, ZBTB6, GEM, FBXL20, TRPM6, SPP2, RDH10, SPATA6L, SYT15, DGKB, C22orf23, NEIL2, TMEM38B, RASGRP3, NRAS, HOMER1, MARCHF8, PHTF1, GUCD1, WDR5B, CA14, ZNF157, INAVA, LYPD6, BCL2L11, RABGGTB, TMEM183A, SLC10A5, FDX1, ERFE, LSM2, CD300E, PPP1R14C, INSIG2, PGAP1, WHAMM, EI24, SIKE1, TLR10, GOLT1B, SLC9B2, FAM171B, SYP, F3, CDHR3, ZNF709, CPEB2, FUT4, CRLF2, MEX3D, NFKBIZ, ZXDA, CCR4, STX2, ZNF492, ADAM32, PNPO, TIMM10B, GLRB, ZC3H12B, SEC14L4, RIMKLB, STMP1, PELI1, DCUN1D2, FAXC, ZFAND4, ZBTB3, FRS3, GNG4, SNED1, JUND, B3GNT5, IL12RB1, NCMAP, MISO1, TBCCD1, AKIP1, POMK, SLC25A51, SSBP2, ADAMTS6, AK9, GARIN1A, RPH3AL, COLGALT1, L1TD1, AZU1, PRR19, ZNF519, SLC6A4, CEP20, GALNT1, SHC3, IHO1, MCTP1, RCAN3, XK, SGK3, TSGA13, RAB26, HECTD2, SLC4A8, DNAJC27, SPATA31H1, EIF5A2, ATG14, RSPH10B2, SEC22C, RDH16, ZIC5, KIAA1191, N4BP2L2, HDGFL3, PRKAG2, APOL4, TMEM167A, TENT4A, CEBPZOS, CNTN4, PDZD8, PRDM11, TATDN3, ZNF101, GPM6A, CNEP1R1, ZNF844, TVP23C, UGCG, RAB28, CCDC122, LZIC, SLC35A3, GNG10, LSM11, SNX12, PPP1R3C, PDIK1L, VWA5B1, FXN, IRF2BP2, ZNF530, E2F2, CNR2, CTRC, SETD9, LY6G5C, CHSY1, ENTPD1, GNAL, ZNF445, MYT1L, EEF1AKMT3, PLCD3, PPP3CB, TRIM8, TOB1, CES3, CXCL3, GTF2H1, CHST15, WDR45B, PTCHD4, GINS1, CRLF1, GARNL3, GOLGA8S, ZNF224, CTBP1, ZSCAN2, CDC42EP4, MACIR, ANKRD13A, CFI, ZNF100, ZCCHC4, RNF217, SLC11A1, ST8SIA1, PPM1A, ZNF396, TMEM170A, SLC25A36, DENND5A, TLCD3B, ABCC10, ST6GALNAC2, FBXO4, SLA2, SLC6A20, SLC35F2, LMX1B, NEGR1, IRAK3, MAL2, GCH1, MRPS17, HAPSTR1, ENTPD5, CCDC150, LPAR3, IRGQ, GP6, FGF2, RGS2, SPIB, LRRN4CL, SSX2IP, SIDT1, RBMS3, CCL28, KCNN3, PLGLB1, BRI3, TRPC1, SOBP, ENTPD7, PLEKHF2, PNRC1, MAK16, PABIR1, CFAP74, SFMBT2, FBXO46, SLC25A37, ARL5A, KATNAL1, BCAS4, ZNF639, EID3, RNF24, YJEFN3, ABCA5, C6orf141, SLC36A2, MSI2, GPR37L1, CD96, CDKL1, TMEM130, DMWD, ASB7, TRAK1, SFT2D1, SLC35D1, ZNF623, SPACA9, ZNF362, IZUMO1, FSD1L, VMAC, SOX1, ZNF555, CREG2, TMEM14A, SAP30L, CFAP97D1, OSBPL10, ARSG, SLC3A1, ACYP1, ADD2, GPR137B, SPN, MED28, GPHRB, SLC29A4, SLC28A2, TRIQK, RNF41, ZNF597, HTN1, RBM3, ARSB, EEIG2, TEAD2, SLC4A5, ZNF606, GSR, GOLGA6L4, DAZAP1, TADA2B, POLR2D, USHBP1, TMEM237, FAM184B, TMEM182, CFAP107, STPG4, MSANTD3, OTULIN, SGPL1, TOR1AIP2, NPFFR1, RPS6KA2, ZNF528, DOC2A, CGGBP1, BTBD3, MB21D2, RBBP9, PRPF38B, CCDC50, POTEM, KLHL11, CFAP69, ZNF740, RYK, IMPACT, TC2N, MSL2, UPK1B, ZNF799, GXYLT2, TBC1D20, ATP13A3, DENND1C, TULP4, SP4, SLC18B1, YPEL2, C2CD2, SBSPON, DNAL4, C10orf95, FUT6, RAB8B, CDK8, NR1I3, TERB1, FURIN, PARVB, SMAD3, MMGT1, BCL2L15, DET1, ZNF548, NPY4R, ADRA1A, PM20D2, MIDN, TMEM268, GREB1, PCDH11Y, ATF7IP2, AFMID, N4BP2L1, CP, DHRS3, HACE1, ZDHHC13, ZNF585B, EIF4EBP2, SV2B, S1PR3, RAD52, ANXA2R, SLC38A6, NPIPB12, C4orf36, PSMG3, BLOC1S3, POU5F1B, ZNF543, FBXO15, NUDT6, NCS1, HHIP, SMIM13, ZNF169, UBA52, AGBL3, ZNF843, DACT3, COPS7B, TDRP, RAP2B, SKP2, EXOSC2, TMX1, SCARF1, UBE2D4, KMT5A, ZNF354C, MRPL30, MSRB3, ERGIC1, RBM24, ELAC1, LIN28B, EEF1AKMT2, IL10, TMEM168, ISCU, RNF138, MYH11, SCUBE1, TMEM248, GRPEL2, DPY19L3, PIGA, CCDC92, JAKMIP2, PKIA, CCDC57, SLC26A11, AMN1, RALGPS2, ELL2, TMEM120B, METTL21A, ZNF805, CCDC158, CEP83, ITK, TMEM156, LAMA1, ZBTB8B, FRMPD1, RHOT1, MOB3A, GATM, ACSL6, CYRIB, BRK1, GNA11, SLC27A1, TRIM73, XRCC2, ATMIN, VASH2, FRS2, ADAMTSL5, TGFBR2, LSM5, ZNF500, COQ2, ELMOD1, UBE2B, NPIPB13, PLAG1, FBXO27, LCA5L, PDGFA, ANKRD36C, RAB36, PLGLB2, GPR63, CCDC66, FUNDC2, CLN8, SULT1C2, BTG2, CAMK1, MYLK4, UBP1, DYRK2, DLL4, SSU72, GIGYF1, ZNF677, CCDC126, B3GALT1, RNFT2, GALNT15, DNAH11, SMKR1, VNN1, LDAF1, ZNF329, PACS2, EPPIN, CIAO2A, FCAR, RASGEF1B, MTMR7, LSM8, PCBD2, SERTAD2, ADAM19, TRPM8, RWDD2B, SIAH1, NPAS2, MEIOC, ZIC2, EIF1AD, SLC2A5, THAP5, MGST1, ARHGEF11, SLC35F1, DBNDD2, PRXL2C, C1orf210, ASTN2, NUP58, HDIP1, RUNX1, ZNF620, ZNF738, SULT1A3, PTPDC1, CDCA4, SHISA9, DESI2, RYBP, CDHR4, FOSB, PUM2, ZNF506, TICAM2, MLLT10, B3GLCT, TESMIN, CAB39L, ASB1, ARB2A, SLC30A5, ZNF577, CRKL, FCF1, RAET1E, UBE2G1, RPL36A-HNRNPH2, STX16, TBL1XR1, TBC1D31, TP53RK, PTPN11, KATNBL1, MAX, NEK5, SSR3, ISCA1, RETREG3, EPHA10, SATB1, SCLT1, ZBTB18, NXPE3, BRAF, TMEM127, EXPH5, PTAR1, AOPEP, ZNF724, GID4, MALL, SLC60A2, FAM204A, SRSF9, EPCIP, PRELID3B, TMBIM4, LPXN, PYGO2, UCN, BET1, ATAD3C, TRAM2, NANP, TRIM65, KBTBD12, ERN1, CPNE2, INMT, FGD5, WASL, MTHFD2L, MTMR10, PLCXD2, ZNF430, KLHL3, UBAP1L, SLC30A9, CALM3, GLIPR1L2, LUC7L3, TMED2, EXOC5, TLCD2, RALA, AUNIP, MKNK2, BAG5, PARD6B, EXOSC6, GSDMA, ELMO1, AKIRIN1, SNAPIN, ANKDD1A, ZNF221, C12orf76, SPMIP5, TTC7B, MAFG, ZNF22, LRP2BP, UQCC3, MMP24, ZDHHC17, PAK3, SLC22A5, GFOD1, GRIK2, HOMER2, DENR, ZNF568, MDFIC, SPAST, TMEM50B, NT5DC4, APOBEC3A, AGPAT5, PLXNC1, ZNF253, RBFA, ZNF275, SLC25A16, PIP4K2A, VAMP3, SLC35D4, E2F5, RAD9B, C6orf62, SNTB2, RFFL, CCDC90B, PIGY, ERV3-1, SMIM12, RAG1, PSPH, RNF222, MSS51, BCO2, GATD1, CLEC7A, TUBB1, ARL17A, KCTD6, ZNF90, POU2AF1, TMEM170B, TMCC1, ZDHHC2, UHMK1, CFAP92, ZNF532, MRAS, KLHL6, CATSPERD, MRPS16, INPP5A, EIF4E3, SALL4, JDP2, TMEM145, ZNF286A, PIM2, SYT2, STK11, NSG1, PMAIP1, GNG12, SIM2, CDH8, ZNF439, CDH23, ARGLU1, GOLPH3, CHP1, PBX1, KICS2, SKIDA1, TCEA1, GAL3ST4, MTMR12, TMSB4Y, RBM14-RBM4, RNF130, LRRC37A3, CCDC157, TMEM213, TMEM161B, DUSP9, XKRX, PGPEP1, STK24, RNF125, KIAA2012, NADK2, DTX3L, NKX3-1, SCD5, C1orf174, ZMAT3, RNF103, SUMO3, YTHDF1, DCLK1, MORN4, ILRUN, TNFRSF25, SPRY2, RAP1B, FOXK2, FBXL14, MTURN, DUOX2, PABPC3, C1orf56, CIITA, REPS2, CMC4, C5orf22, TAPBP, ZYG11A, RHOF, MARCHF2, KLF2, FAM9C, GK5, ZNF587B, VIL1, NAIP, RAB4A, ZNF549, SPATA21, RDH13, STYX, CACNA1D, NT5DC3, FKBP1A, TMEM116, ZNF554, STAG3, NAPB, LITAF, OTUD6A, PRKAB2, RIC3, ECHDC2, ZNF154, NADK, EN2, S100PBP, ACYP2, TMEM65, DDHD2, LIN7C, DCUN1D1, SACK1F, RNF7, STK33, CCSAP, TMEM165, YOD1, SLC35F5, PHACTR1, NPAP1, IL17D, CILK1, FGF5, MFAP5, FOXL1, COL8A1, CSMD2, KLF11, LOC400499, POC1B-GALNT4, LSM12, EBLN2, MTFMT, ELOA, SLC25A34, AS3MT, CLK4, SKA1, TAF1D, SPOPL, SIGLEC10, RSRC2, PRKG1, GNAQ, ARL2BP, ZNF747, TM2D1, LEPROTL1, USP6NL, MYZAP, HSD3B7, ITPRID2, GPR155, USP46, ZDHHC7, MAFA, LNX2, IL1R1, CHP2, AMD1, ARHGAP22, RETREG2, ZNF470, PHYHD1, ANKH, DNMT3B, CSGALNACT2, ZNF680, SLC60A1, CERK, LRATD1, PRSS27, GPR157, KLHDC10, GIMAP2, ANKS6, ZNF557, KCNAB1, EGR1, TGIF2, LYZ, RBM7, ANKHD1-EIF4EBP3, RBPJ, SMAD1, IRAK4, CYP4V2, FAM227A, PLAGL2, FEZ1, PTDSS1, CD300LG, GTF2IRD2B, ZNF621, CATSPERG, BLCAP, IGF2, POPDC1, ZNG1A, CTDSPL2, ATP10B, LRATD2, CA5B, ATP9A, MORN1, CISD2, SLC25A30, REEP3, CCNI, LRRC8B, GPR82, MRGBP, ZNF572, SLC18A2, GRM6, ID2, KDELR2, NMT2, FUT1, HINFP, MYLK3, ZDHHC20, ZNF599, GPR160, ETV6, ZNF320, TIMM8A, RAB22A, SET, FSD1, PFN2, NPIPB5, ANKMY1, MYH3, TMEM140, SPRY1, HOXC11, TRAM1, ZC3HAV1L, SMUG1, UTS2B, SLC17A5, CDK2AP1, ULK2, KCTD19, C3orf52, TTPAL, PARP15, SUDS3, ETV5, KAT2B, HMGN2, CLEC18A, HYPK, FOXL2NB, SERF1A, ITIH5, TMEM98, MYEF2, FAM76A, ABI2, PRR5-ARHGAP8, HBB, HNF1A, OSGIN2, RNF19B, TBPL1, CYP46A1, CREBL2, ZNG1F, STAC2, CMTM6, QTMAN, VHL, PRKAR2B, CCDC62, RNF11, NEK4, UBE2F, MPZL3, ZNF808, ZNF490, TGFA, RUNDC3A, WTIP, ZNF850, CCL22, KLF6, ZNF347, PNMA2, FEM1B, TMX4, VSTM4, SHOC2, RBM48, CARNMT1, PPP1R3B, PIGL, LILRB3, MCUB, ALDH1A2, MIMS1, ARL4A, MXD1, CACNG8, IGSF11, SLC16A4, ICMT, POTEE, GM2A, SULT1A1, WDPCP, PLD6, CARF, S1PR2, ACVR2A, MRPS10, MOCS3, GABRE, CMC1, ZNF665, CNOT6, LUC7L, TMEM219, ZSWIM7, CDRT4, WDR97, GOSR2, SLC8A1, ZNF814, CCNL1, TAS2R20, TPGS1, TLCD4-RWDD3, RAB31, BMAL2, MEFV, DLX2, ARMC10, MEST, CHPT1, ATF2, MZT1, PLAC8, TK2, RAB33B, VOPP1, ATP9B, XKR9, PROCA1, HP1BP3, PABPC4, CCDC117, BCL7B, DENND6A, ABCB5, DORIP1, MAP1LC3C, ZNF395, TAF11, POU5F2, AGXT, WNT2B, MXI1, MSMO1, RNF182
